Source: Rummagene, which extracts columns of genes from supplementary tables. Genes are given as human symbols even where the study used another organism, and not in the table's order.

Genes (521): AACS ABCD1 ABR ACACB ACIN1 ACSL1 ACSL3 ACTA1 ADAP1 ADGRA1 ADRA1D AFMID AGAP1 AGO2 AGRN AGTR1 AHRR AIFM1 AIFM2 AIRIM ALLC ALOXE3 AMN AMZ1 ANGPT2 ANGPT4 ANK2 ANKRD11 ANKRD9 APOOL ARHGAP12 ARHGEF10 ARL16 ARMCX5 ASAP1 ASGR2 ASS1 ATP11A ATP1B2 ATP2A2 ATP2B2 ATP8B2 B3GAT1 B3GLCT BACE2 BAHCC1 BAIAP2 BANP BBS7 BCAS4 BCOR BHLHE23 BID BNC2 BOLA3 C11orf91 C14orf180 C16orf95 C19orf25 C5AR2 CABLES2 CABP1 CABP7 CACNA1A CAMK2A CAPS CASKIN1 CBARP CBFA2T3 CBS CCDC102A CCNJL CD22 CD248 CD80 CD82 CD83 CDC42EP3 CDCA2 CDH22 CDH4 CDH5 CDIP1 CDYL CENPV CEP295NL CHRNB3 CHST1 CHST15 CIBAR2 CIRBP CISD3 CLCF1 CLEC2L CLOCK CLSTN3 CNOT3 CNP COL18A1 COL27A1 COL5A1 COL6A1 COL8A1 CORO1B CORT CPEB1 CPLX2 CPT1C CRISPLD2 CSRNP3 CTNNA1 CUL9 CUZD1 CYRIA DAAM2 DAB2IP DACH2 DEGS2 DEXI DGKZ DLD DLGAP2 DMTN DOCK10 DOHH DPYSL2 DSCAML1 DST DUSP26 DUSP5 EFNB2 EFR3B EGR3 ELF4 ELMO1 EMC3 ENPP6 EOLA1 EPHA6 EPHB1 EPN2 ERCC1 ESRRG ETV5 FAM110A FAM199X FAM234A FBP2 FBRSL1 FBXL16 FERMT3 FEZ1 FGD5 FGFR2 FGR FICD FNBP1 FNDC3B FOXP1 FOXQ1 FPR1 FRMD1 FRZB GABRB2 GAL GALNT2 GAS2L1 GATD3 GBX2 GCN1 GFAP GGT5 GLI2 GNAS GNG7 GOLGA2 GPER1 GPM6B GPR101 GPR137 GPR6 GRIK3 GRK2 GRK4 GSE1 GTF2IRD1 HAAO HAMP HERC2 HOXA7 HS1BP3 HS6ST1 HSPB7 HTRA1 ICAM5 ID2 IDH2 IER2 IFITM10 IFITM3 INPP5A INSC IPO13 IRF7 IRX4 IZUMO4 JADE2 JAG2 JAKMIP3 KCNA4 KCNJ6 KCNK1 KCTD14 KDM4B KIF26B KIF5C KIZ KLC2 KLF13 KLHL29 KLHL33 KLK8 KMT2A KRTAP5-1 LDLRAD4 LHPP LHX1 LIF LIMS2 LIPT2 LMF1 LMTK1 LPCAT1 LPP LRFN2 LRP1 LRRC66 LRRFIP1 LTBP4 LTO1 LXN MAD1L1 MAEA MAF MAFF MAGEF1 MALT1 MAN2B1 MAP1S MAP2K2 MAP2K3 MAP3K13 MAPK1 MBP MCMBP MCTP2 MED16 MED27 MEF2D MEST MGAT4A MGLL MKI67 MKNK1 MLXIP MMP17 MN1 MRPL27 MRPL37 MRPL38 MRPL58 MS4A15 MSI2 MT1H MTSS2 MUC6 MYMK MYOM1 MYOM2 MYT1 NAGPA NAT10 NCK2 NCOR2 NEK6 NEU4 NEURL1 NEURL1B NEURL3 NEUROG1 NFASC NFATC1 NHERF1 NHS NKAIN1 NKAP NKX6-2 NMNAT2 NOC4L NOL4L NOS3 NOVA1 NRIP2 NRN1 NRXN3 NSUN2 NUBP1 NXPH1 OCA2 OLIG2 OR2K2 ORC2 OSBPL5 OTOS PANK4 PARVB PCK1 PCSK9 PDCD1 PDE10A PDPN PDZD8 PEPD PGA3 PHETA1 PHF2 PHF3 PIAS3 PIAS4 PID1 PIM3 PITPNM3 PLAAT3 PLCB1 PLEKHG5 PLEKHN1 PLPP2 PLXNB2 PLXNB3 PLXND1 PPIB PPP1R14A PRIM2 PRIMA1 PRKAR1B PRKCZ PRKX PROX1 PRRC2B PRX PSG3 PTGES PTK2 PTPN18 PTPN3 PTPRE PTPRF QKI QPCTL RAPGEF1 RARA RASGEF1A RASGEF1B RB1 RGS7 RHBDF1 RHOU RHPN2 RIBC2 RIMS4 RLIM RNF11 RORA RPL13 RPL32 RPN1 RPRML RPTOR RTKN RTN4RL1 RUMY4 RUNX1 RUNX3 SALL2 SAMD11 SAMD14 SASH1 SATB1 SATB2 SDC3 SDK1 SEC14L1 SELENON SELENOP SEPTIN10 SEPTIN9 SERINC3 SERPINE2 SEZ6L SFN SFSWAP SGK1 SH2D4B SH3BP4 SHROOM1 SIK3 SIX3 SKI SLC2A5 SLC35E1 SLC6A13 SLITRK3 SMAD3 SMARCB1 SMIM10L2B SMURF1 SNAI3 SNRNP35 SNTB1 SORBS2 SORBS3 SOX6 SPACA9 SPTBN4 SPTLC2 SRPK2 SRRM3 SS18L1 SSTR5 SSX2IP STAC STK32B STK32C STOX2 STX10 STX16 STXBP1 SV2C SYNE3 SYNGR2 SYNPO SYT13 SYT7 TAB2 TAB3 TAMM41 TAPT1 TECPR2 TEDC1 TIE1 TIFAB TIMP2 TLR5 TM2D3 TMEM106A TMEM131 TMEM164 TMEM18 TMEM255A TMPRSS5 TMPRSS9 TMX3 TNS3 TOLLIP TOR4A TPCN1 TPO TRAF7 TRIM8 TRMT61A TSPAN33 TSTD1 TTC28 TTYH3 TUBGCP2 TWIST2 UACA UBAC1 UBL4A UBR5 UNC5A UPF1 USP12 USP18 USP6NL VEZF1 VRK1 WDFY3 WDR27 WFIKKN1 WNK2 WNK3 WNT10A WNT4 WWOX XBP1 ZBTB16 ZBTB20 ZBTB46 ZC3H4 ZCCHC12 ZDHHC19 ZDHHC9 ZFP36L2 ZFYVE21 ZFYVE28 ZHX2 ZIC1 ZIC2 ZIC3 ZIC5 ZMIZ2 ZNF276 ZNF280C ZNF384 ZNF469 ZNF541 ZNF669 ZNF684 ZNRF4 ZZEF1
Column: media-4.xlsx-DMRs-Associated_Gene
Caption: (1, 4, and 5) and the inhibitory neuron cluster (3) and discovered 637 DMRs (**Supplementary Table 3**)

Paper: PMC10245959
